Paper: PMC6340733
Source: Rummagene, which extracts columns of genes from supplementary tables. Genes are given as human symbols even where the study used another organism, and not in the table's order.

Column: v1.xml-Table_1-Lysosomal_Ion_Channel
Genes (7): MCOLN2, MCOLN1, MCOLN3, TPCN1, TPCN2, P2RX4, TMEM175
